Gene lists read by software from the paper's tables and supplementary files (Rummagene). Names were converted to human gene symbols, whatever the organism studied; row order is not kept.

Genes (759): ABCA1 ABCB11 ABCB4 ABCB7 ABCC2 ABCC6 ABCC8 ABCC9 ABL1 ACADVL ACE ACKR1 ACTA1 ACTC1 ACTG1 ACTN4 ACVR1 ACVR2B ACVRL1 ADA ADAMTS13 ADGRV1 ADIPOQ ADRA2C ADRB1 ADRB2 ADRB3 AFP AGA AGT AK1 AKAP10 AKT1 ALAS2 ALDH2 ALMS1 ALOX5 ALPL AMH ANK1 ANKH ANTXR2 AP3B1 APC APOA1 APOA2 APOB APOC3 APOE APP APRT AQP2 AR ARSA ARSB ARX ASPA ASS1 ATCAY ATG16L1 ATM ATP1A2 ATP2B2 ATP7A ATP7B ATP8B1 ATRX ATXN1 AURKA AVP AVPR2 AXIN1 BAG3 BAX BBS2 BDNF BFSP1 BIN1 BLM BLNK BMP15 BMP4 BMPR1A BMPR1B BMPR2 BRAF BRCA1 BRCA2 BTK BUB1 BUB1B C1QA C3 CA2 CA4 CACNA1A CACNA1C CACNB4 CALCR CAPN3 CASK CASP8 CASQ2 CASR CAT CATSPER1 CAV3 CBFB CBS CCL11 CCL2 CCND1 CCR5 CD151 CD19 CD2AP CD36 CD3G CD79B CDH1 CDH23 CDK4 CDKN1A CDKN1B CDKN1C CDKN2A CEBPA CFC1 CFH CFTR CHD7 CHEK2 CHRNA3 CHRNE CHRNG CITED2 CLCN1 CLCN5 CLCN7 CLDN14 CLN3 CLRN1 COL10A1 COL11A1 COL11A2 COL17A1 COL18A1 COL1A1 COL1A2 COL2A1 COL4A1 COL4A3 COL4A5 COL6A1 COL7A1 COL9A1 COMT COX10 CP CPS1 CREBBP CRIPTO CRTAP CRYAA CRYBA1 CRYBB2 CRYGC CRYGD CRYGS CSRP3 CSTB CTNNB1 CTSA CTSD CX3CR1 CYBA CYLD CYP11A1 CYP11B2 CYP19A1 CYP27B1 DAZL DCLRE1C DCX DDB2 DES DHCR7 DICER1 DISC1 DKC1 DMD DNAH11 DNASE1 DNMT3B DOK7 DRD4 DSG2 DTNA DUOX2 DYSF EBP ECE1 EDAR EDNRB EFHC1 EFNB1 EGFR EGR2 EIF2AK3 ELN EMD ENG ENPP1 EPB41 EPB42 EPHA2 EPM2A EPOR ERBB2 ERCC2 ERCC3 ERCC4 ERCC6 ERCC8 ESPN ESR1 ETV6 EYA1 F10 F11 F13A1 F2 F5 F7 F9 FAH FANCA FANCC FANCD2 FAS FASLG FBLN5 FBN1 FECH FERMT3 FGA FGF14 FGF23 FGF8 FGF9 FGFR1 FGFR2 FGFR3 FGG FIGLA FKTN FLCN FLNA FLNB FLT3 FLT4 FMR1 FN1 FOXC1 FOXC2 FOXD3 FOXE1 FOXF1 FOXI1 FOXL2 FOXN1 FOXP3 FREM2 FSCN2 FSHB FSHR FXN G6PC1 G6PC3 G6PD GAA GABRB3 GABRD GABRG2 GALC GALK1 GALNS GATA1 GATA3 GATA4 GBA1 GCK GCLC GCM2 GDF1 GDF5 GDNF GFAP GFI1 GGCX GHR GHRHR GHRL GJA1 GJA3 GJA8 GJB1 GJB2 GJB6 GJC2 GLA GLI2 GLI3 GLIS3 GLRA1 GLRB GNAI2 GNAS GNRH1 GNRHR GP1BA GP1BB GPC3 GRIA3 GRN GSN GUSB HADHA HBA2 HCN4 HCRT HEXA HEXB HFE HJV HMBS HMOX1 HNF1A HNF1B HNF4A HOXA13 HOXA2 HOXD13 HP HPGD HPRT1 HPS1 HR HRAS HSD11B2 HSF4 HSPB1 HSPG2 HTRA2 ICAM1 IDS IDUA IFNG IGF1 IGF1R IGFALS IGHMBP2 IHH IKBKG IL10RB IL13 IL1RN IL2RG IL6 ING1 INS INSL3 INSR INVS IRAK4 IRF1 IRF6 IRS2 ITGA7 ITGB2 ITGB3 ITGB4 ITK JAG1 JUP KCNA1 KCNA5 KCNE1 KCNH2 KCNJ1 KCNJ10 KCNJ2 KCNMB1 KCNQ1 KCNQ2 KDR KIF1B KISS1R KIT KL KNG1 KRAS KRT1 KRT10 KRT14 L1CAM LAMA2 LAMB2 LAMB3 LAMC2 LAMP2 LAMTOR2 LARGE1 LBR LCAT LDB3 LDLR LDLRAP1 LEP LEPR LHB LHCGR LHFPL5 LHX4 LIFR LIG1 LIG4 LIM2 LIPA LMBR1 LMNA LMX1B LPL LRP2 LRP5 LRP6 LYST LYZ LZTS1 MAD1L1 MAF MAN2B1 MANBA MAOA MAPT MAT1A MATN3 MC1R MC2R MC3R MC4R MECP2 MEN1 MERTK MET MIP MITF MKKS MLH1 MMUT MPL MPZ MRE11 MSH2 MSH3 MSH6 MSTN MSX1 MTHFR MTM1 MTTP MUTYH MYBPC3 MYC MYCN MYF6 MYH6 MYH9 MYL2 MYO15A MYO6 MYO7A NAGLU NBN NDP NDRG1 NDUFA13 NDUFS4 NEFL NEU1 NF1 NF2 NFKBIA NHEJ1 NKX2-1 NKX2-5 NLRP3 NOD2 NODAL NOG NOS1 NOS3 NOTCH1 NOTCH2 NPC1 NPC2 NPHP3 NPHS1 NPPA NQO1 NR0B1 NR3C1 NR5A1 NRAS NTRK1 ODC1 OFD1 OGG1 ORAI1 OSTM1 OTC OTOF OTX2 PAH PAPSS2 PARK7 PAX2 PAX3 PAX6 PAX8 PAX9 PCSK1 PDCD1 PDE6B PDGFRA PDX1 PEX5 PEX7 PHEX PHOX2B PHYH PIGA PIK3CA PINK1 PITX3 PKD1 PKD2 PKHD1 PKLR PLA2G6 PLEC PLG PLN PLOD1 PLP1 PMP22 PMS2 POLG POMC POMGNT1 PON1 PON2 POU3F4 POU4F3 PPARG PPP1R3A PPT1 PRF1 PRKAR1A PRKN PRNP PROC PROP1 PRPH2 PSAP PSEN1 PSEN2 PTCH1 PTCH2 PTEN PTH1R PTPN11 PTPN22 PTPRC RAB27A RAC2 RAD51 RAF1 RAG1 RAG2 RAI1 RASA1 RAX RB1 RBBP8 RDX RECQL4 RET ROR2 RPGRIP1L RUNX1 RUNX2 RXFP2 RYR2 SALL1 SALL4 SATB2 SCN1A SCN1B SCN5A SCN8A SCNN1A SCNN1B SDHD SERPINA10 SERPINC1 SERPIND1 SERPINE1 SFTPB SFTPC SGCB SGCD SGCE SHH SIL1 SIX1 SLC11A2 SLC12A1 SLC12A6 SLC17A8 SLC19A2 SLC1A3 SLC22A5 SLC25A12 SLC25A13 SLC25A19 SLC25A4 SLC26A2 SLC26A3 SLC26A4 SLC26A5 SLC2A1 SLC2A4 SLC34A1 SLC35D1 SLC37A4 SLC40A1 SLC45A2 SLC4A1 SLC4A4 SLC6A3 SLC6A4 SLC6A5 SMAD4 SMAD9 SMC1A SMN1 SMPD1 SNCA SOD1 SOD2 SOX10 SOX18 SOX2 SOX9 SPR SPTA1 SPTB SRY ST14 STAT1 STIM1 STK11 SUFU SYCP3 SYN1 SYNE1 TBCE TBX1 TBX20 TBX3 TBX5 TBXT TCIRG1 TCOF1 TEAD1 TEK TERT TF TFR2 TG TGFB1 TGFBR1 TGFBR2 TGIF1 TGM1 TH THBD THRB TK2 TLR2 TLR4 TLR5 TMC1 TMIE TMPRSS6 TNF TNFRSF10B TNFRSF11A TNFRSF11B TNFRSF1A TNFSF11 TNNI3 TNNT2 TOR1A TP53 TP63 TPM1 TPO TPP1 TRIM32 TRPS1 TSC1 TSC2 TSHR TTN TTPA TUBA1A TWIST1 TYK2 TYR TYROBP UBR1 UCHL1 UMOD UNG UPK3A UROS USH1C VANGL1 VCL VDR VHL VLDLR VPS13A VSX2 VWF WAS WHRN WNK4 WNT7A WRN WT1 XBP1 XPA XPC ZFPM2 ZIC2 ZIC3
Column: gkq472_nar-00429-web-b-2010-File006.xls-MPO_to_OMIM_allelic_Variants-Unnamed_6; gkq472_nar-00429-web-b-2010-File006.xls-MPO_to_OMIM_allelic_Variants-Unnamed_10
Caption: [Supplementary Data]

Genes (20): BFSP1 COL4A1 CRYAA CRYBA1 CRYBB2 CRYGC CRYGD CRYGS EPHA2 GALK1 GJA3 GJA8 HSF4 LIM2 MAF MIP PAX6 PEX7 RHO WRN
Column: gkq472.nxml--Ortholog_human_gene
Caption: we found 20 human genes that had reported allelic variants also associated with cataract (**Table 2**)  Twenty ortholog genes associated with orthologous phenotype cataractBFSP1COL4A1CRYAACRYBA1CRYBB2CRYGCCRYGDCRYGSEPHA2GALK1GJA3GJA8HSF4LIM2MAFMIPPAX6PEX7RHOWRN

Paper: PMC2896149
